Paper: PMC5031250
Gene lists read by software from the paper's tables and supplementary files (Rummagene). Names were converted to human gene symbols, whatever the organism studied; row order is not kept.

Column: 12864_2016_2851_MOESM4_ESM.docx-0-Gene_symbol
Genes (17): FZD4 STK40 ABCA1 CCL14 FABP5 LDLR FYN FCGRT MAP7D1 TULP1 ARHGDIB PLIN5 ST6GALNAC4 ALAD EIF4EBP1 CPT1B KLF11

Column: 12864_2016_2851_MOESM8_ESM.docx-0-Gene_Name
Genes (18): MAP7D1 YWHAZ ABCA1 FCGRT LDLR ALAD FZD4 FABP5 STK40 FYN CPT1B CCL14 RPLP0 ST6GALNAC4 ARHGDIB EIF4EBP1 KLF11 TULP1

Column: 12864_2016_2851_MOESM5_ESM.docx-0-Gene_Name; 12864_2016_2851_MOESM5_ESM.docx-1-Gene_name
Genes (25): NPNT FZD4 FCGRT KLF11 GPIHBP1 MAP7D1 CCL14 ABCA1 ACSL3 ST6GALNAC4 LDLR EML1 RNF149 TPCN1 FYN TULP1 EIF4EBP1 FABP5 PLIN5 ALAD STK40 MSMO1 ARHGDIB PDP2 CPT1B

Column: 12864_2016_2851_MOESM6_ESM.xlsx-Present_Calls-Information
Genes (12): C7 MSH5 C4A C3 GPANK1 CLIC1 PRB3 C6 C6orf47 BAG6 C2 C5
